Paper: PMC6509416
Source: Rummagene, which extracts columns of genes from supplementary tables. Genes are given as human symbols even where the study used another organism, and not in the table's order.

Column: mmc2.xlsx-Rbpj_x_Tcf3_intersect-Tcf3_Repressed_targets_from_Martello_et_al_2012_51_genes; mmc6.xlsx-Etv5_Tcf3_Rbpj_targets-Tcf3_Repressed_targets_from_Martello_et_al_2012_51_genes
Caption: See also Figures S2, S3, and S4 and **Tables S1**  Table S1. Differentially Expressed Genes in Rbpj Mutants and Intersection with Genes Repressed by RBPJ and TCF3, Related to Figures 2 and S4
Genes (46): ACP6, AOAH, BCAT1, BLNK, COBL, DAPP1, DCBLD1, DDC, DLGAP3, DPYS, EFHC2, EPB41L4A, ESRRB, ETV4, FUT9, GLI2, GPA33, GRSF1, GSTA3, JAM2, KLF15, KLF2, KYAT3, LIFR, LRRC2, LRRC34, MANBA, MAPT, MCF2, MORC1, MYO1F, NANOG, NR0B1, PDCL2, PLEKHG1, RIGI, SERBP1, SMARCAD1, SPATS1, SPIC, TFCP2L1, TMEM40, TRH, TUBB2B, VEGFC, ZFP57
